Paper: PMC5279885
Source: Rummagene, which extracts columns of genes from supplementary tables. Genes are given as human symbols even where the study used another organism, and not in the table's order.

Column: v1.xml-Table_4-Gene
Genes (7): CNTNAP4, FSHR, HORMAD2, LAMP5, MTMR3, POT1, TMEM247

Column: v1.xml-Table_5-POS
Genes (8): ARHGEF10, CSMD2, FGD5, GRK5, KLHL1, MECOM, NKAIN2, USP4
